Source: Rummagene, which extracts columns of genes from supplementary tables. Genes are given as human symbols even where the study used another organism, and not in the table's order.

Genes (33): BPGM ENO1 ENO2 ENO3 G6PD GAPDH GBE1 GFPT1 GPI GYG1 GYS1 HK1 HK2 LDHA NAGK PFKL PFKM PFKP PGAM1 PGD PGK1 PGLS PGM3 PHGDH PKM PSAT1 PSPH RPE RPIA TALDO1 TKT TPI1 VPS29
Column: HEM3-10-e70292-s005.xlsx-Table_S2_related_to_Figure_2B-Unnamed_1

Genes (7): G6PD PGD PGLS RPE RPIA TALDO1 TKT
Column: HEM3-10-e70292-s005.xlsx-Table_S2_related_to_Figure_2C-Unnamed_1

Genes (10): CD27 CD5 CXCR4 G6PD PGD PGLS RPE RPIA TALDO1 TKT
Column: HEM3-10-e70292-s005.xlsx-Table_S2_related_to_Figure_2E-F-Unnamed_1; HEM3-10-e70292-s005.xlsx-Table_S2_related_to_Figure_2E-F-Unnamed_7

Paper: PMC12836863
